Paper: PMC13547291 (part 2 of 2)
Source: Rummagene, which extracts columns of genes from supplementary tables. Genes are given as human symbols even where the study used another organism, and not in the table's order.

Column: 41467_2026_76587_MOESM12_ESM.xlsx-Fig4c-Primary_G6_prot; 41467_2026_76587_MOESM12_ESM.xlsx-Fig4c-Primary_G6_phos
Genes (1837): CD81 ATP1A1 HSPA5 LRPPRC SEPTIN2 LMAN1 VPS11 STUB1 NDUFB5 SNW1 HARS1 ACSS1 AFG2A TXLNA PKP4 SYPL1 CCDC47 CRYZ RSRC2 RPS19 NELFA ABHD12 DBR1 MRPS27 FAR1 UFSP2 CSNK2A2 TIMM44 ARF4 TOP1 CLIC1 CAP2 BRD2 CGGBP1 KDSR MT1F CTBP2 GAS7 COXFA4L2 DCTN3 PRDX2 AHSA1 MRPL4 PNPLA8 DYNC1I1 NDUFS6 DDX46 RTF1 ADCY5 ACBD5 CP HDAC1 PPP2CA PFKP H1-3 ZNF512 LSS APLP2 DDX39B SF1 RDH14 SNRNP70 MECP2 LDHA ATP2A2 DDX42 ALDOA TOMM20 PCDH10 RTCB WDR7 ARL8A GPI FUBP3 HSP90B1 KIAA1217 RAB8B WDR46 TMED1 GATM GAR1 BAG6 CORO1C OCIAD2 AHCYL2 NSA2 RPL22 MTA1 ISCU LRRN1 CEPT1 DYNC1I2 LIMA1 AGK GTF2F1 FNBP1L CNKSR2 FCF1 DMAC2L MCCC1 RPL29 NUP153 DIS3 SPIN1 CARM1 CKB COQ6 CNTN1 CUL4B RFC3 G6PC3 SNX3 MINK1 GAPDH LONP1 URB2 PTRH2 LRRC59 MTA2 GAK PACSIN2 TMCO1 PPID RBM25 NPAP1 PKM GTPBP4 RNMT NCAM2 EFR3B NADK2 FLNB YWHAQ XPO7 BROX TXN2 ARHGAP1 TPD52L2 BUB3 RPS27A RAB21 ENDOD1 BANF1 PPP1CA NAPA GNL2 ANP32E UQCC1 PGAM1 NRP2 RPA2 TLN2 HDLBP PGK1 HEPACAM CCDC93 TARS2 PDHB PEBP1 CPNE4 SRP68 GCN1 KPNA4 CTNNA2 ORMDL3 ATP5PB STK24 HHIP HSD17B12 RPS21 HNRNPA2B1 MATR3 PIGT FIS1 STOML2 WDR26 RMDN1 NUDT12 CD276 RBM15B SF3B3 EXOSC3 TANC1 SF3B1 PPIE USH2A EFL1 MAPRE1 RYR3 AMPH DOCK4 GADD45GIP1 LZTS3 POLDIP2 CDC23 RPL28 SF3B4 RBM42 MRPL12 RAB9B DIMT1 RAPGEF4 ATP5PD CHAF1A RMDN3 RAB41 ACTR1B HSD17B10 HSP90AA1 SLC4A4 ANP32B RPN1 CUL3 GRIK2 ARPC5L TRAPPC1 STAG2 CCAR1 TSLIG3A PSMB2 GMFB ZNF248 PNPLA6 SNX27 CLU RPS3 ELAVL2 HPCAL1 ARL11 MRPL38 POU3F2 PIGS DCTN1 ARMC8 PGRMC1 SCYL2 PPM1G ARL1 NDUFB4 ILF3 EIF4H KIAA1549L SLC17A6 RASAL2 EMC2 YLPM1 AZIN2 ARMCX3 EXOC7 IL1RAP LYPD1 UFC1 OAS3 IGF2R TRAP1 HSD17B4 CNTNAP4 RRS1 ATAD3B HNRNPUL2 PTPN11 RBM12 NUP214 MGST3 TRMT10C UBA1 TCEA1 PCYOX1 GNL1 WDR18 NGLY1 RPLP1 CWC15 TSLIG3B RBM26 NIPSNAP1 ARID2 ACAA1 CSNK2A1 NSF PDS5A MFF IPO5 PICALM EXOSC9 PPIB GET3 AAAS AVL9 DLD PDS5B FH HSPA1A MRPS25 SEPTIN7 DRG1 YBX1 FKBP8 SCD5 HNRNPH1 NDUFB6 ANO8 APOD EVL CYB5A TRIP12 CTSD RBM6 SUN2 USP14 TCF20 SEC11C EPHX1 ALDH1L1 ARPC5 CLIC4 SMARCE1 PTPRA PPP4R2 EZR AK4 STXBP3 OXCT1 CHP1 PSMD2 SEL1L GOLM2 HSPA9 EMG1 VPS26B SLC5A3 PCCB NONO CUL4A GTF2I S100A13 SMARCA4 CLASP2 ALDH18A1 SF3B2 THUMPD1 PRPF31 PAICS NPLOC4 PAFAH1B1 NAT10 STRAP BRCC3 AKAP8 ACO2 DYNC1LI1 NCOA5 AFG3L2 GRAMD1B UGT8 TRMT112 TUFM TMPO AKR1B1 TMEM167A DDX52 NEDD4L RPL13 CALR3 TMUB1 TMX1 ZNF326 PRXL2A PHF6 CALD1 VPS16 TANC2 HDGF TMED10 MAOA DAG1 AGPAT5 HNRNPLL RSL1D1 RELCH CPSF2 ITGB8 SUB1 PNPT1 RPL17 NOP16 HP1BP3 SNRNP200 CPNE3 RAB5A TRAPPC13 SP3 EEF1D UBAP2L NUP37 SRP72 MTREX PRP4K MTA3 PSPC1 DCAF13 CPSF7 NDUFV2 CCT5 LAS1L FRMD5 CCT7 OCIAD1 TMT1A ERGIC2 ACIN1 MRPS10 CSNK1E FYN BRINP1 MTOR CORO2B CYRIA NOC2L MAZ CDC5L NXF1 SRRM2 EFTUD2 ACTN4 PEX14 NDUFAB1 MRPS2 YWHAB LMNB2 EXOC6B PRDX5 CLSTN1 SLAIN1 MAPKAPK2 TOR1AIP1 SELENOH RGS22 LRRC8A DDX50 MRPL39 TRAF3 PRDX4 C1orf35 PARP1 SYMPK CPSF6 RAD50 LMNB1 OPA3 NT5C3A SMARCC1 PSMB7 GOSR1 STX6 CPSF1 CPSF3 CTNND1 ARPC1A SLC25A25 IVD MPDU1 SCCPDH OGT PPIL4 SRPRA SBDS SLC12A9 ADAM10 DEK RBM34 DHX38 PBRM1 UBE2V2 NSG1 GLG1 SRBD1 KCNJ3 NUMBL MYL12A SART1 MBLAC2 SPTLC1 RUVBL2 RNF214 XPNPEP3 CHAMP1 HNRNPC RAB4B MCM3 NUP98 SEPTIN3 CALB1 DKC1 HNRNPF ABI2 GOLT1B MPHOSPH6 SLC25A5 SYNE1 BAZ1B LRP1 CNOT2 MUC2 DDX5 NEO1 AGL ZBTB20 SEC63 PGS1 VPS39 PNN PLEKHA6 NUCKS1 LARP1 GCAT CNOT1 TIMM50 SSR2 MRPS17 STRBP TDRKH VARS1 SPTAN1 LMAN2L TAPT1 MYCBP2 SPARC OSBPL1A PPIL1 RAB12 LSM7 DNAJC7 U2AF1 MAP4 CHERP PSMC4 TMEM214 CHD4 TAPBP MTHFD1 GUCA1A LIMS1 HSPH1 MACROH2A1 CCDC14 RBM27 SHFL NCBP2 SUCLG2 UQCRB HSPA13 NCLN SF3A2 NUP205 ABHD6 HNRNPUL1 MAPK1 DDX47 TMF1 ACADVL SNRPB HADH NOVA2 RALY CFL2 IDH3A KIFC1 DPYSL2 SLC6A4 PABPC4 TUSC3 TRIM46 GRIA4 PRKCSH CHTOP SLC27A4 EXOSC2 BOP1 RFC5 RPS10 MORF4L1 DDX39A RIC8A MSH2 VPS13D TRRAP MARS1 AQP1 VPS51 CHCHD3 TMEM205 RPL38 PRMT5 OPA1 VDAC2 HCCS ATXN2 ASAP1 CYSTM1 SDHC TMED2 VMP1 MAD1L1 BNIP3L RAE1 SLC35F1 SUPT16H CBX5 MIOS HNRNPH3 UTP4 ACSS3 TNPO1 TAOK2 LGALS1 HNRNPAB ARMC1 ANO10 STMN1 ECE1 BRIX1 SFPQ KALRN HYOU1 ARIH1 TBC1D8B CYB5B CCT3 VPS28 LAMTOR1 TRIM24 POLR2B M6PR KYAT3 PITPNM2 DIRAS2 NUP62 CMTR1 PRKACB RSU1 NCSTN MYBBP1A ALG5 NOP2 SRRT AKR1A1 PPP2R5D DNAJB6 PTPN1 SOD2 RAB23 ZMAT4 MRPL15 DHX8 TBR1 STAG1 SELENOK PRNP ECHS1 PTGS1 CHD2 YTHDF3 SUMO3 VDAC1 IMP3 TRIP11 CTBP1 FMR1 ECH1 CACFD1 SRPK2 DHX16 SRRM1 KHSRP RPRD1A PHF14 CCT4 KPNB1 LANCL1 JAGN1 GNG7 BCKDHB COX5A COX14 KCNA3 EHMT1 UPF1 DLGAP1 THOC5 RIMS3 PDIA6 NME2 NFIA ATP5MG GTF3C1 SND1 PRPF40A SNAP23 CST3 IMMT THY1 NCBP1 TMX4 POGZ ARNT2 PEA15 SDF4 CDKN2AIP DECR1 TUSC2 PITPNM3 CDCA2 MYL6B ME3 SCAF4 CYB5R3 PLAA GRB2 SAP30L APMAP SSR3 TSPAN13 ANAPC7 SMARCA5 RBM14 NES EMC4 FLNA NSD2 HMGA1 COPG2 RAB13 PRKAR1A CHMP2A RCC1 TMEM33 ALDH3A2 PSMB1 TMX2 NAA15 CLPX MTCH2 THEM6 UTP15 FUBP1 TBL2 RHOA ADO IQGAP1 MBP UGP2 EIF5 FKBP4 ATP5MK ALDH5A1 NDUFA12 ATP1A3 VAPA NNT HS2ST1 CSPG5 EIF3D NDUFA8 ATP13A1 RANBP2 H1-5 PKP2 EDF1 ATP5F1A IQSEC1 SYNJ2BP GNAI3 UTP6 EIF3F ZFAND2B IARS1 METAP2 SPRYD7 WASF1 UQCRC2 FLNC PRCC MRPS24 NRN1 MRTO4 PRKDC LARS1 TUBB8 SAP30BP RIOX2 LRRN3 LIG3 MSI2 RNF185 TBC1D5 ITFG1 PLEC CTNNA1 SEPHS1 TNIK RBM28 PRRC2C SYT5 GATAD2B PRPF38A PARK7 BCL7A EEF1A2 PPP2R5C F8 LUC7L3 EGFR NDUFA6 SLC25A3 ZC3H14 NID1 DOCK7 SMPD1 SLIRP C1QBP WDR77 VBP1 STEEP1 CHD3 SUPT6H NDUFA7 RING1 SIDT1 RPL3 PTDSS1 ACSL3 SNX12 PLRG1 CDC37 IDH2 EIF4G1 TBC1D10B MDH2 CAPNS1 MAGT1 PCYOX1L LNPEP TMEM109 RPL10 EMC1 MRPL17 LAP3 MRC2 TSPAN3 GARS1 PIGU BAG5 ERGIC1 ADH5 MRPL44 TNPO3 TSPO DYNC1H1 NUP107 MYEF2 POMGNT2 RPN2 CCZ1 PRPS2 FRMD4A MADD SCLT1 TMT1B NOC3L PDIA4 TNRC18 GALNT13 VPS18 PGD TCF12 EEF2 SDHA COX6C H2AC21 RPL26L1 HNRNPDL LUC7L2 PON2 ACOX1 EIF2S1 MAIP1 SYVN1 KTN1 TPR MRPL28 DDX6 PSMA7 TM9SF1 ACACA TMED9 PIGK HADHB TDRD7 RAB8A YTHDC1 DTX3 SLC25A4 DLST ALDH7A1 MRPS6 RABL3 SORBS1 KIAA1755 DTD1 LYAR DNAJC16 KDELR1 HLA-G CPT1A TMEM160 CDC16 AQP4 VAMP4 CERS2 PDAP1 DMD CCDC51 U2SURP ZFP91 SLC7A5 INTS3 SMCHD1 DDX3X RDH11 POLR2E HMGN1 PLXNA4 ANXA6 PARVA VPS29 MCM2 ARL6IP4 STRN MTRF1L SMARCD3 PDCD6IP ELAVL1 WDR33 HM13 MARCKS G3BP1 ACAD9 PREX1 ZNF800 MAK16 PAPSS1 NRM AQR GNG5B FAM20B POLR1E FAM120B SCAF1 STT3A PNMA8B MRE11 MED19 ATP5PO GTF2F2 PRDX6 PLCB1 MON2 CNBP RPL7A ACSL4 GCSH PRRX2 CBX3 SAR1A TPI1 ALDH9A1 EMC3 FCRL5 PSMA4 PTPN23 AP1G2 DNAJB11 LAMB2 CYP2D6 SNRPA ATP5ME MCM5 SLC25A14 ALDH6A1 XRCC6 GPAT4 GDI2 ACP2 NFS1 CLUH NUP43 THYN1 NDUFA9 H1-0 WDR43 NAT14 DHX9 RBM4 LRRC47 HIP1 MERTK SCARB2 ZMYND11 ACTN3 SF3A3 COPS7A RPL14 PGAM5 PSMD11 AP5S1 PSMA3 RTRAF DMAP1 RPL36AL POMT1 RPL6 LAMC1 VPS26A ABCF2 VTI1A SH3GL1 CFL1 CNOT9 HDAC2 ACAT1 VPS45 OMG FXR1 COQ5 WDR1 TF DUS3L TMOD1 PFN1 KDM1A CIRBP RPA3 ABCD3 FTSJ3 SKP1 CDK9 TIMM13 NAP1L1 GTF3C4 COX7B UQCRC1 SEC61B SYT7 SMC1B HACD3 BRD3 EIF3I NUMA1 UBTF REV1 BPTF RBM17 NUP93 MTDH EBNA1BP2 PITPNB ARFIP2 DRAP1 TEX10 BCKDK CISD2 NACC1 CDK5RAP3 SENP5 PHB1 GABRG2 MTCH1 CSRP2 ITCH VAPB SORT1 CERS1 TKT SLPI DDB1 AP1M1 PGM2L1 UQCRQ ERC2 GNL3 MAN1A2 SRSF4 MOGS NDUFS8 HADHA NUP160 HSDL2 CS DNAJC10 HNRNPL CLIP2 NUMB MCCC2 TP53I11 ATRX DPM1 VRK1 NDUFS5 SEC11A RPSA TMEM9 ERP29 MSH6 ACADM GTF3C3 NIBAN3 TIMM9 KRT222 RPL13A PSMA6 ZNF830 DDX17 ERLIN2 STX18 APEX1 MTFP1 TFAM NDUFS3 NUCB1 KPNA1 MYDGF BET1 RPL7L1 MOSPD1 PPIG MICOS10 TNC ENO3 MEMO1 BTF3 ARL15 DRC4 CPLANE1 DHRS7 BUD13 MPG ARPC3 ACTR3 SERPINH1 AARS1 TFIP11 TMEM259 DNMT3A RPL22L1 CPNE2 SPCS2 CAPN5 EWSR1 TRIM28 NSD3 GIT1 SPTBN1 IDH1 PSIP1 SON SSRP1 IFI16 FYTTD1 SEC24B NUP54 FDFT1 THOC3 PTDSS2 PLXNB2 BCAN ROBO2 ACTL6B STT3B TRIM32 SLC35A4 CYP51A1 DDX41 ACAT2 RPL34 ASRGL1 CTNNBL1 GLO1 PRPF6 NUDT16L1 DPP6 RRP12 COQ10A BSG SLC33A1 LDHB NOP56 MCM4 SLC25A11 INPP5D SLC25A24 SMTN USP39 ACP1 CACNG8 OSBP PPA1 POR PRDX3 SRSF9 EEF1E1 SMC1A FKBP2 METAP1 DHCR7 TRAPPC3 SRP9 BCAP29 PAXBP1 ACADL DNAJC3 HMGN2 PRDX1 ZW10 ATP6V0D1 EFNB2 CPNE5 GSR CASD1 PDCD11 MAP1B HSD17B11 HDHD5 SORBS2 FABP7 COX6B1 GNAI2 GMPS HMG20A DHRS4 FAU FADS1 MLST8 RPRD2 SEC23IP RFC4 RPRD1B MT-ND1 PTBP1 COMT GLYR1 HTATSF1 MRPL27 B4GAT1 SAFB TRIM2 EIF5B EIF4G2 KIAA0513 LRRC57 DHX30 EMC10 U2AF2 PGAP1 LBR TIA1 MRPS35 NDUFAF1 AIFM1 SNRPB2 SSR4 RPL4 DPY19L3 SNX5 RPL10A GDI1 PISD OGDH DDX1 FKBP10 TECR SF3A1 TMED5 REEP5 PIPOX MRPS16 CLCC1 HIP1R MRPL53 TOM1L2 ILK RETREG1 ABAT CCNK MBOAT7 RIOX1 SHMT2 RECQL NUP210 CDS2 CKAP4 PPP1R8 PRPF38B EPB41L2 COG1 BCS1L KIAA0319L NUCLEOLIN MYL9 RBM3 RIMS1 SNRPC MRPL34 TOMM6 ARPC2 TSG101 BRPF1 YES1 RAB11B RAB11FIP5 TNPO2 SRSF6 EMC7 COX4I1 NDUFB9 RCOR2 SLC25A27 NTRK3 TARDBP DSTN PRKAR2A PPWD1 CTSB SEC13 POLD2 PABPC1 SCN2A DHX15 SUPT5H FAF2 TRAPPC5 RPL18A HCFC1 SEPTIN9 COPA SNX4 NUP85 RFC1 EEA1 COX5B ACOT7 ANXA5 TRIM9 GNAL FKBP3 PA2G4 TXNDC5 PRKCA KIF13B GALNT1 CFDP1 RPF2 ARFGEF2 PSMD3 MT-ATP6 PUF60 COPG1 NKRF GLUD1 DDX23 PEF1 VKORC1L1 LRRC4C ATP6V1G2 SMARCA2 HGS NDUFV1 LARP7 TXNDC12 CSTF3 OSTC RRP1 ARCN1 SRSF8 CEP170 TFG ATAD2 HOOK3 TMED4 VIRMA SURF4 PPP1CC NDUFA2 LSM14A DGKE RPL7 MAT2A FILIP1L MPRIP ADAR G3BP2 GCC2 ADD2 NIFK ENO1 MCM7 MT-CO2 SSB PSMD7 USP11 SMC2 FIP1L1 RSRC1 EIF3A UGGT1 CWC22 CLASRP PCCA RAB18 SLC1A6 LMF2 RPA1 VIM BMAL1 BCLAF1 TMTC3 ARMC6 SAP18 ACTL6A UHRF1 TOP2B EIF5AL1 EIF3K MESD COX7C ALYREF FSCN1 RPL21 ICMT RCC2 HSPA8 PLXNA1 ARL6IP1 HMGN4 NDUFA11 GRSF1 H2AX DNAJB14 RRBP1 PHYHIPL COTL1 PPP1R12A PPAN MYH14 ABLIM1 SLC25A1 APOL2 PES1 KIT ADSS1 SEZ6L2 HLA-A ANXA1 SSBP1 NLGN3 ATP2C1 RAB4A MRPL19 H2BK1 CFAP20 SDF2L1 MAP2 SEPTIN11 C1QC CDIPT CSDE1 SRP54 IMP4 UBE2L5 NOL11 SAFB2 DNAJB12 LPCAT1 THOC7 COPB1 SNAP29 UTP20 KAT8 PPP6C RPL12 MLEC ABHD17B SCN3B S100B CRNKL1 FAM3C RALA ADNP SLC3A2 RSF1 CCT8 EEFSEC EMC8 SCP2 EFEMP1 EXOC2 KHDRBS2 RPLP2 FUT8 GNAO1 PRUNE2 RBM39 GIGYF2 YEATS2 NDUFS1 FNDC3A ACSS2 PREB PDPR UQCR10 CD44 VTI1B ARID1A MEST HDGFL2 CCAR2 GRM8 HACL2 SLTM PDIA3 FLAD1 BRD4 UQCRFS1 MFAP1 TBL3 SRSF12 ERC1 APOO EIF3L CSTF1 HSDL1 PWP2 STAT3 PAF1 H1-10 MRPL41 PSMD1 EIF4A3 DDX21 PTPRZ1 RAVER1 WLS LMAN2 QDPR RPS4Y2 CD9 CATSPER3 EIF4B EIF4G3 SRSF5 TRAM1 PABPN1 CTCF CD63 SOAT1 SUZ12 CUL2 RAB24 TARS1 HAGH PURA TRIO PPIF RPS3A CROCC HMOX2 AP1G1 WWOX SLC25A23 KIF15 SFXN3 NFIB RAB5C ATP6AP1 AP3B2 TP53BP1 RPS17 TACO1 CLCN3 ARVCF ELAVL4 ZNF22 CRAT SMC5 WDR13 MARCKSL1 APC2 ZRANB2 ITSN1 RPS5 HNRNPA0 DMXL1 TMEM87A PLOD3 GSTK1 MRPS23 PIN1 SLC16A1 PDCD5 DNAJA1 HDGFL3 CADM4 PPFIA2 RBM19 FBL UBE4A CELF4 USP10 HIBADH SFSWAP HSPE1 FASTKD4 RAB1B PRCP LY6H TPM2 PTK7 TOP2A B3GAT3 HSPA4L GUCY1A2 CDKL5 XRCC5 HCN1 ARHGEF9 MRPL43 TLCD1 CLTC PSMC3 RANGAP1 TBC1D24 SRSF7 SMARCD1 TMEM201 GORASP2 TRIM3 RPL18 FXYD1 LSM4 BRMS1L RUVBL1 NSDHL NPM1 KPNA6 MRPL18 CNN3 NIP7 SMARCC2 CYFIP2 SH3GLB1 PSMD8 UBXN4 SRI PTBP2 CUL5 CORO1B EIF3G WTAP NDUFB7 SLC32A1 HNRNPA3 PRKRA UBE2J1 HMGB1 ISY1 PELP1 TIMP3 MRPS34 SEC23A DDOST IWS1 HP GOT2 MMUT CUL1 CACNA1A TFRC TIMM22 ZMYND8 MCM6 RNF40 WDR72 EIF4E UTP18 EIF3B TDRD6 PCM1 SET GPAA1 SARNP ATP5F1B NDUFB10 IK MRPL11 HMGB2 POLR2A SNRPA1 PFDN2 FHL1 LTF SEC23B LCLAT1 HPX SFXN1 SMC3 WDR3 RRP15 GPM6A SERINC3 USP7 RER1 NUP188 UBE2NL SOX2 PRPF19 NOVA1 CTR9 DTYMK ERI2 STX5 ENSA OLFM2 PSMC2 EXOSC6 CELF1 AHCTF1 PPIH RPLP0 DENND6A CHMP4B BNIP3 CANX CD2BP2 LRPAP1 MEAF6 GOLPH3 INSM2 RPL35A RPL35 NAP1L4 MRPS31 RCN1 TAP2 ME2 TM9SF3 NDUFB3 FKBP15 HMGN3 UQCRH AFDN PRC1 BRI3BP SNRNP40 RPL5 CYBC1 HSPB2 DES BSCL2 PNISR NOLC1 ELMO1 NEDD8 EXOSC7 PFDN6 CCDC124 WDR11 HNRNPR LETM1 ANXA4 EIF2S2 MDC1 RBM10 ZNF207 DMTN CDYL SLC27A1 ZC3H18 ECPAS CAPZB STIM2 SMPD4 HNRNPM SUGP2 BRSK2 SLC27A3 H1-6 ATP5F1C ERBIN EPRS1 SLFN5 SCFD1 CARS1 SRPRB KARS1 NUDT21 GFAP P4HB PFN2 RAPGEF2 KIDINS220 ITGAV EHMT2 ABCA2 H1-2 LMNA DDX18 PRPF8 CDC40 RAD21 EHD2 THRAP3 NCAPH PACS1 NUP133 PSMB3 RTN3 SLC17A7 ANXA3 SUCLG1 NDC1 BCAP31 CALU CWC27 CNNM3 EXOSC4 HSPD1 DNAJA3

Column: 41467_2026_76587_MOESM12_ESM.xlsx-Fig4c-Disseminated_G12_prot
Genes (623): CAMK2G SCAI RAI1 LRRC59 STMN1 TM9SF2 NT5DC3 TARDBP ABCA13 MTCH2 RUFY3 PPP2R1A TTC7B ATP6V1A TPM3 AMBP PHB1 PURA KIT PSMC3 KLC2 ROGDI BZW2 DSTN PPP1R8 CD151 WTAP HDGFL2 SLC25A1 AQR COX7C SIPA1L1 REEP2 SNX2 AHCYL2 TUBB3 PRPF6 SNAP91 NEFH TXNL1 EPB41L1 TP63 OGDH BRINP1 MTMR7 ABHD17B NUCKS1 STX7 SDK2 TARS1 CFL2 NETO1 LYPLA2 YWHAZ SCN1B TTR PSMB5 CACNA2D1 SMC1A RAB21 SMAP1 PPARD MAGI2 GIT1 JUP DLG3 ROBO1 PDCD6IP SEC13 ANK2 TAGLN3 PORCN IGLON5 CLPX GLYR1 ARHGEF7 AFG3L2 MICU1 RBM3 ABCB1 DDB1 SUPT5H CAPRIN1 POLB LPCAT1 CCT2 NOVA2 CAMK2A THOC5 TSLIG3A RBM28 CTNNA2 EXOC8 ISCA2 FLII AIFM3 ORAI2 PRKRA RAP1GDS1 NAPA ATP5MK COPS3 CACNB3 SND1 PPM1H COPG1 OLA1 PSMD11 SHANK1 COPS6 CYP46A1 NOVA1 PRKAG1 PYGB SUCLG1 GRM1 CCAR2 WDR7 CSRP1 SLC17A7 CTNNBL1 PRKACB ATP6V1C1 RPL4 GABRA2 PARP14 ADCY9 NCAM2 ARHGAP23 CCT6A MTREX RAVER1 GRIPAP1 KRT5 HDAC11 LGI1 NTRK2 TMEM163 TENM4 SLC4A10 LIN7A IST1 VPS16 ERC2 ARMC1 NCDN POLR2E CACNA2D3 ATP1B1 MAL2 PPTC7 COQ9 PNN ATP2C1 TOMM40L DLST LAMA5 PHGDH KRT17 PPIF PPP5C SERPINC1 RHOT1 CNOT7 SART1 TMED5 PHF3 DYNC1I2 THOC3 ERC1 HNRNPLL PTBP2 LARP7 ATP6V0D1 AUH DIRAS1 SLC25A46 KCNAB2 MTMR9 SLC8A3 CD82 CPOX VGF MPP3 PCP4 SNTB2 APP DBNL GAD1 SPTBN2 PCMT1 GRM3 ENO2 GET3 DYNC1LI1 KRT16 BCKDHB EIF2S2 PDZD8 PFN1 SYNE1 TOMM6 MCM3 PGS1 MCU TCEA1 ACAT2 RALY TP53BP1 MATR3 ART4 NCKAP1 HEATR1 NUP98 CNNM1 UBA1 RPL7A ARHGEF2 MAP1B PRKCB LAP3 PDCD6 GLUD1 MAPRE2 CLCN2 RAB3A GABRB2 GUCY1B1 OGDHL RPL22L1 NWD2 MRAS PSMB7 MARCKSL1 BRSK2 PTPRT LINGO1 PYGM RAB22A COQ6 DMD CNOT1 ELMO2 RPS17 SNRPB2 DNAJB12 ZNF416 SLC6A9 PPIG MTA2 SGIP1 PRKAG2 SRSF5 DCLK2 MTX2 SSBP1 RPS19 TRAPPC8 ADNP DOP1B RALYL ATP5PO ETFA KCNA2 HACD3 TJP2 PPIL1 NEBL DNAJC6 SMC1B NDUFAB1 UBAC1 CLIC4 TLN2 LARS1 PDE6D SMARCE1 KPRP MPZ RTN4 GDE1 CNTN2 RAB11FIP5 FNBP1 RAB15 PDHA1 DPYSL2 PI4KA DNAJA2 TRA2A DNAJB14 EIF3M CADM4 GPS1 NAT14 PICALM LACTB GGT7 FXYD7 EPS15L1 FUBP1 FIBP OSBPL8 ERLEC1 CYFIP2 ATP6V0D2 AP2B1 HS2ST1 SLIRP UGGT1 WDFY1 CYRIB NUP160 LGMN GDAP1 PALS2 COPS7A FAAH PRKAR2A NDUFS2 GPHN ISCA1 NXT1 CTNNB1 EMC4 CCT8 MRPL12 MACF1 PPFIA3 APPL1 ATP6AP2 QRSL1 DOCK4 PHF14 EPHB2 CLPP GOLGA7 PCLO PRDX1 TMED7 EEA1 HRNR TIMM10B MTOR SLC30A6 SMC3 ANK3 CAP1 ACLY ATP6V1F SLC18A2 CAPZB CPE CELF2 GSK3B EFR3B ILK RAP2A TMX4 BAIAP2 PSMB4 DDX46 NEFM ATP6V1E1 GCSH PRKCG ENAH PRKAR2B TAOK1 OXR1 PRKCE ADGRL1 EXOC1 CPSF7 EPHA4 STMN4 MBLAC2 BCAP29 LARP4B CCNK PSMA1 TIMM22 AHI1 DLG2 PRPF38A ZFYVE1 ATP2B1 PABPC1 ESYT1 MIF EHD1 MECP2 CCT3 HSPA8 SKP1 MRPL39 CLPTM1 NRXN3 CAT PNISR DGKE RPL6 PLPPR4 AP2A2 ATP9A KCNC3 MACROH2A2 CLUH MFN2 FBLL1 RAB3C PPP3CB SFPQ DLG1 OSBP2 ALDH1B1 SNX27 DNM3 SLC1A6 STRN3 WDR37 PGM5 ANKFY1 FLNC FOXG1 GRIA1 CRYAB SYNJ1 TIMM8A CADPS2 SMARCA2 VLDLR SCN1A PFN2 BCAT1 CACNA1A PTPRJ DCLK1 COL4A1 LNPK RNF7 FKBP2 ALB CD5L CCT5 NCEH1 CDK5 TPBG NEFL HPRT1 PRP4K FEN1 EFTUD2 GNAQ DLGAP1 RGS7 IK AGFG2 ZC3H11A MED14 APOO FSCN1 GRIA3 ZNF207 ASPHD2 PDS5B ANKRD29 G3BP2 SRP14 CYP2J2 VPS33B SNW1 LAMP1 GRIK2 LAMC1 XPO7 CPNE5 DNAJC5 SLC4A4 NDUFV1 ENO3 TST SH3GLB2 L2HGDH ME2 XAB2 VAMP2 HNRNPH1 AP2A1 MAP1A APOC3 SNX17 SLC17A6 SEPTIN7 VPS52 NETO2 EHD3 CARS1 DYNC1LI2 UBR4 PITPNB GAS7 RAB12 GOLM2 UNC13A GDPD1 ATP2B3 FLG2 SPTBN1 IQSEC2 ATP5F1A TUBB6 CASK EIPR1 ACAP2 CNTN1 SNPH ZDHHC17 KDM1A NLGN2 RPS5 DIP2C ATG9A ANLN HCN1 PDCD5 DNM1 PRDX4 DNAJA1 SEPTIN5 VAMP4 KCNA3 EPN1 EEF1A2 CHCHD7 RAB6A PCCB VPS35 PRMT8 INPP5A NUP88 RABEP1 SMC4 SH3GL3 NPTX1 PLXNA4 ADAM22 AP3M2 ADD2 HDAC2 MYEF2 SNX4 PIP4K2B HDLBP SYT1 ZNF512 ABCC8 KIAA1217 COPS4 DDX39B DAAM2 MYO1C NEDD8 VPS26B FABP3 KRT14 ZMYND8 SLMAP RDX PDXK ALDH1L1 HMGN3 TOMM70 NACAD CAMK2B ATP1B2 RPL13A HSPA12B CADPS SYT2 SH3GL2 NCAM1 ILDR2 ABCD3 KIF2A WDR44 MYH10 SLC1A3 MTCL3 GRIA4 FAM81A ISCU HSD11B1 YKT6 FLOT1 HCN2 KARS1 SRSF12 ETFDH THY1 PPP3CA SLC25A5 SLC5A4 RAB5A RIMS1 PTDSS1 AGAP2 SLC8A1 SLC36A3 GRID2 PPFIA4 CNNM2 GRM5 GNB5 EEF1B2 ELMOD1 RAB2A ARID1A BDH1 FN3K CYB5A SOX8 SRGAP3

Column: 41467_2026_76587_MOESM12_ESM.xlsx-Fig4c-Primary_G12_prot; 41467_2026_76587_MOESM12_ESM.xlsx-Fig4c-Primary_G12_phos
Genes (1099): SF3A3 STX12 FRMD5 MRTO4 HYOU1 PRAF2 ATP5F1C LRPPRC ARHGAP32 SSR4 HSP90AA1 TRIP12 PRPF40A EIF6 LIG3 EEF1D DHX15 TRAP1 TSFM CSTF3 POLE3 RHOA ATP6V1G2 SLC27A4 TRIM2 DHX8 CAVIN3 CLINT1 EEF2 CCDC47 PSIP1 ZFR CDK11B ANXA6 CLPTM1L STAG2 AK2 SSB DLG4 HDGFL3 MDK BRD3 LRRC47 RNF20 DLGAP3 BSG TPI1 SLC30A3 SLC25A11 ZCCHC17 TRNT1 POLR2A ABHD12 CEP170 BYSL SCAMP1 HNRNPC TAPBP TNC FXR1 TOR1AIP1 KHDRBS1 USP9X LLGL1 ATP6V1H PTPRZ1 OSBP TOMM40 BRSK1 RRBP1 LONP1 USP7 CAVIN1 SLC27A1 TCP1 GDAP1L1 TMEM9B SCAMP2 SON TRIM46 DPYSL5 ARCN1 COL4A2 MYH11 MYH9 TRIM28 PAFAH1B1 CAMKV PTPRS MTFP1 UQCRC2 DPM1 EPRS1 PTN NDUFA6 NONO BECN1 CAND1 MMUT KPNB1 RBM10 LSM14A SCO1 PSMC2 SPRED2 SRI ACACA SNRNP70 MRPS10 COX5B LEPROTL1 NUP43 CCT4 SEPTIN10 OSBPL1A CDIPT STIP1 HK1 SERPINE2 YLPM1 CYLD PDS5A DAAM1 HOOK3 HEPACAM CBR1 CDS2 ME3 CAV1 UBTF SEC24C CDC40 HNRNPUL2 SORL1 SUB1 SUPV3L1 THRAP3 CEBPZ HNRNPAB TKT SLC6A5 GOT2 CUL1 RUVBL2 EIF4B TEX10 SHMT2 CSE1L NCBP3 RPL10 WDR1 RRP36 WIPI2 PAM16 RBBP6 IDH2 PSMD12 PCNA IDH3B TNS1 PRPSAP2 MLF2 ACTR3 VDAC3 TAF15 PDIA6 ECH1 LPGAT1 JAGN1 CISD1 GID8 U2AF2 GABBR2 RPL38 PSMB6 CORO1C GNA13 DHX9 RPL3 TUBB8 PEBP1 SMARCC2 WDR48 WFS1 DDX23 DDX18 CPT1A SMARCA4 FAM120A AHCY NIFK SNRPC ZMPSTE24 CERS2 NCBP1 SEPTIN3 AIFM1 CLIP2 PRPH OPCML PSMD6 HTT PCBP2 AK3 NDC1 STOML2 SYNGAP1 ACADVL CNPY2 TMED10 NDEL1 DHX36 EMD KLC1 EXOSC2 OXCT1 HP1BP3 DNM2 CHD1 MRPL15 ACOT7 EXOSC6 HNRNPDL STK24 ANXA1 LYAR NXF1 NADK2 SUPT16H HNRNPU COLGALT1 CHTOP MT1F SYN3 RRP1B DIMT1 LIMS1 DDX5 NDUFB5 NOS1AP ISY1 SNRNP200 ACTL6B INPP4A COMT MARCKS HNRNPA2B1 THYN1 PRRC2A AZIN2 AK9 SF3B3 GRID1 OGT SEC23A NTNG1 CTSB SACM1L CPSF3 DOCK7 AFG2A GRID2IP NRN1 NRXN1 GFM1 MESD UCHL1 SLTM OSTC CASKIN1 FKBP8 CACNG8 FLOT2 SMCHD1 ZNF638 PHIP HSPD1 FGB ANXA3 PLXNB1 TOMM20 PRDX5 MARK2 LGI2 RAB8A GATM TM9SF1 HSPA12A FITM2 CPNE1 CISD2 ERGIC1 U2SURP NUP54 EIF3D SOD1 HNRNPF FKBP1A TSPAN2 GRM2 YTHDC1 SHFL NMT1 GPD2 MYBBP1A SLC25A25 AJM1 IGSF21 THEM6 RAB31 RAB4A CDH2 DES DNAJB11 RBMXL1 CUL3 PLRG1 MCM5 ZNF326 MTA3 XPO1 FNBP1L EDC4 ATP6V1D DCAKD PARP1 CYBC1 GABBR1 ATAD2 ABR THOC6 NUP93 GOLPH3 KHSRP NEO1 GOLGB1 ACSL6 CBX5 GABRA1 CMPK1 ENO1 CYB5R3 RBM14 CSNK1A1L CUL5 CADM1 CDCA7L TMX2 DDOST IDH3A UPF1 CAPZA1 ACAT1 PSMC4 BCAP31 SDF2 GLS RCC1 METAP1 MKI67 YBX1 SF1 MBD2 NDRG2 IGF2BP3 CCT7 GAPDH SBF1 VIM ERMN IVD NES TMED2 DAZAP1 KIF5C CPNE4 TANC2 ITSN1 CAPN1 BNIP1 PPA2 TMEM245 SFXN3 WDR33 CUL4B CNOT10 BLOC1S1 HTATSF1 CBLN3 HMG20A EIF3F SH3GLB1 CDC37 DHODH THUMPD1 PUF60 TDRKH STUM KCNMA1 TPM1 HADHB AP1M1 CHD4 CPD DLAT TMX3 NDUFS3 STAG1 PITPNA CTSD GRPEL1 STX4 TMA7B TIMM17B COMTD1 ERP44 EXTL3 SF3A1 EXOSC9 PES1 PRPF8 SOD2 RSPRY1 ILF3 ROCK2 SGPL1 SST ENPP6 NDRG4 SRPRA TENM1 ACTN2 CAPZA2 EIF3I LNPEP CLTC POLDIP3 ARL8A STXBP6 UBAP2L ECE1 PRMT1 CKB MCM2 RAB24 FMO1 MAT2A LMNB2 NCK2 PHPT1 NOP56 RBM39 NF1 DECR1 PLEKHB1 SYVN1 CFAP20 SLC25A14 CORO1B ARPC1A NAT10 ANAPC7 GNL3L ACAD9 CC2D1A PRKDC PLS1 FUNDC2 PSMA2 EPHX1 MAGT1 PRPF19 MFF NOP58 ADGRL3 ARID2 DDX42 MRPL19 HNRNPM PPIB ECI2 HNRNPL ANXA2 HSD17B11 RPL21 SERPINH1 MYO5A NUP133 WDR55 PPWD1 UGP2 PCDH9 ALDH7A1 PA2G4 CPNE3 DDX39A NUCLEOLIN HMGN4 NUP153 CAMK1D ADH5 SUGP2 MLEC SUCLA2 EIF2S1 PSPC1 TRIO PFKM EPHB1 RPL18A EXOC3 SARNP NUP85 TTC19 ACOX1 TOLLIP GTF3C4 DDX21 GTF2F2 ARF4 PSMD3 RPL9 GTF2I SEPTIN6 SQOR C1QBP LCORL SLC25A13 UQCRC1 EP400 ACIN1 FUS CDC5L RPL27A PHF10 LUC7L SLITRK5 STUB1 TOP2A TMED4 ADGRB1 SBDS ALDH2 C1D BOP1 DLD NUDT21 HNRNPUL1 PITRM1 PADI2 PDCD11 CDC50A LMNB1 EPN2 CAVIN2 DNAJC3 GLG1 NDUFAF3 SPIN1 TEX264 LETM1 HNRNPH3 RELCH MRPL4 SYNJ2BP ITGAV LBR PGK1 STIM2 CKMT1A PSMB1 RASGRF2 MORF4L2 ARMH3 FAM3C DMTN NIPSNAP2 EIF4G1 GRIN1 UGCG VEZT ATP5F1B RRP12 MMP14 TMEM209 SPTBN4 SRPRB PLOD3 LUC7L3 ANXA5 PSMA6 THOC2 STT3A PABPN1 GAPVD1 HLA-A PRDX3 SECISBP2 ALDH3A2 GMPS ACAA2 SMARCA5 RPA1 PDIA4 SUN1 CEP76 ERMP1 TUFM FERMT2 ESYT2 PPP2CA ACP1 SPARCL1 RPS10 VAPA INTS10 EIF4A3 HMGA1 CACNB1 MSI2 SV2A BEGAIN DKC1 DDX6 POLR2C MYO1B PRPF31 DNMT1 RPL12 HSPA4L NSDHL DDX17 ABLIM1 ITGA6 CSNK1E BRIX1 LIMCH1 ADAR RPL29 NAPG SERBP1 DOCK3 LMF2 HSPH1 ACTL6A UHRF1 DTD1 HNRNPA3 FECH AMPH NDUFS5 KHDRBS3 POMGNT2 PPA1 KCNJ3 P4HA1 PAM SMARCA1 PLCB3 FMNL2 PEX5L FBL GNB4 SRSF9 GSTM3 NRDC SCYL1 RALGAPB UBE2J1 NIPSNAP1 VAT1 HNRNPR FDFT1 NUP62 KCNJ4 GOLM1 CYP2D6 CCDC127 CNDP2 ATL1 PSMD13 SLC44A1 CYFIP1 HCFC1 CKAP4 PLCG1 INTS5 CSDE1 COPB2 SAP18 HMGB1 BCAT2 RPL36AL SAFB2 H1-5 TIMM50 SIDT1 HOMER2 CFL1 RPA2 PPID CD2BP2 HGS MDH2 CD9 ATAD3A IDH3G PTPRD DDX50 PTBP1 TPM2 FAM177A1 HADH RNF40 VPS45 ALDH18A1 CP HSD17B10 APEX1 RTN3 CD81 ADCY5 XRCC6 RSU1 NOP2 RAB39B CACNG3 CPSF6 SRCIN1 ARHGDIA MAP2 DEK VAMP1 ACSL4 G3BP1 SAFB SNX12 HLA-B HUWE1 EHD4 GALNT13 GPR158 PRDX2 SACS STT3B RPL7 RAD50 SRRT TEX2 SNRPA SSRP1 ASPH COL1A1 PCCA RSL1D1 CSPG5 LGALS1 HPCAL4 TOP1 CPSF1 MCM4 SF3B2 ADAM10 ABCB7 NNT PTGFRN ATP1A3 MAP2K1 MTDH VDAC1 BCKDK GORASP2 NFIX ASH2L MTX3 PSMA3 ELOB IGFBP2 PPM1A GTF2F1 MCFD2 HNRNPH2 MRPL2 CRNKL1 PRKAR1A ATP2A2 DPP6 MRPL47 PSMA4 TMEM230 CUL2 TPR DPP10 SKIC8 POGZ SMC2 PRPF38B ELAVL1 IMMT TMED9 TINAGL1 LAMB1 RFC2 NUMA1 KRAS TPRG1L KIF5B TSPAN7 NUP155 COPE PPP2R5E RBM42 SPCS2 COPG2 FH CTNND2 NIP7 GRM7 ACO2 NDUFA12 MDGA2 PDAP1 CACNG2 CDC42BPA CPM MTA1 FLNA OAT MYL12A NDUFA13 CRAT SYT6 PSMB3 IQGAP2 KDELR1 TMT1A PDK3 DYNC1I1 EIF3H PSMD2 PRPSAP1 RAB33B ANKS1B GAD2 OLFM1 COX4I1 WBP11 EIF5 PDHX C1QB DHRS7 TOE1 GABRB3 PCK2 TIA1 SLC1A4 RTCB SF3B1 CSNK2A2 SDF2L1 GANAB LRRC7 WDR18 NUP214 MCM6 RPL22 EEF1G EGFR RRP1 TJP1 MIOS NRXN2 PGD STRAP RPL18 SLC25A22 TNPO2 FKBP3 XRN2 RBM26 SMARCD1 LMAN2 ZC3H18 PTPRN FYN RPL5 APMAP CYC1 FAF2 HIP1R IL1RAP ACTR1B CELF1 PHACTR1 FIS1 AP1G1 PDE2A RBM25 CADM3 TRRAP CALR HSDL2 DAG1 ACTN1 PIP4K2A NRGN WDR3 POLDIP2 XRCC5 ASS1 SEPTIN4 RSF1 VTI1B GRIN2A CLASP2 DHX30 FARP1 NUCB1 ALDH3B1 RAE1 RPLP2 PI4K2A SDF4 PGM1 NPM1 LMAN1 HAPLN4 SLC32A1 PEX11B DDX27 NAA15 DARS1 SCFD1 FTSJ3 UTP6 SEC63 PTPN11 SARS1 SLC2A1 PARK7 P4HB HADHA GRSF1 BCR CNN3 SEPTIN11 NHP2 BAZ1B EMC1 RPL10A SRP68 TMEM43 BUB3 HSD17B12 GNAI2 SPTAN1 ACSL3 NUCB2 TENM2 PRPF4 RAB27B PRKCA HSPA4 SF3B4 CKAP5 PSMD7 GALNT2 VAPB STX16 RCC2 TXNDC5 EIF4G2 RHOT2 HDGF TOP2B API5 PCYT1A MCCC2 TCERG1 AARS1 TSG101 LRRC8D EIF5B TMPO SORBS2 ZNF771 VDAC2 PDIA3 ELFN2 SCAMP3 PIP4P2 DNAJC13 LANCL2 EIF4G3 GRB2 CHP1 STEAP3 MRPS22 GARS1 GATAD2B MRPL11 IGF2R RAB1B NFASC EXOSC10 RAD21 CTCF NARS1 SEZ6L2 PDK2 RBM15 TMEM178A ARHGAP1 FXR2 LSAMP S100B ELAVL3 USP8 VPS35L NCLN GLIPR2 ATP6V1B2 LMNA PKM AP3B2 PPIH RPL13 BCLAF1 TMEM214 MTHFD1L NCOA5 HSPA5 VRK1 PPP2R5D TNIK IPO7 GRIA2 SYNCRIP KCNIP3 TMX1 ABHD6 RASGRF1 CTR9 COL6A1 LEO1 MIA3 ALDH5A1 HSD17B4 PDP1 CADM2 FRG1 YWHAB BIN1 EIF3B CNP EIF3L RPL35A HOMER1 GMPR IARS1 TAGLN2 HMGB3 RPS2 FASN PGAM5 SRSF6 CNKSR2 UTP20 KTN1 IWS1 PMPCB SEPTIN2 RGS8 EXOC5 RPN2 NDUFS8 COX7A2 LDHA DCTN4 PSMD8 GNAI3 ALDOC CHCHD2 TMEM87A MRPS24 POLR2B USE1 SUN2 KIFC1 HM13 RPRD2 COPA SLC25A10 PBRM1 NUP205 CIRBP RPN1 TRIR NFU1

Column: 41467_2026_76587_MOESM12_ESM.xlsx-Fig4c-Disseminated_G6_phos
Genes (389): AHSG SRRM2 MAPT SRCIN1 DENND1A AKAP6 FGF13 LINGO1 KCTD12 TNS2 BEGAIN KDM1A KCNA4 PPFIA3 TMEM184B MAPK8IP3 STK11 COPA CTNNB1 CSRP1 ITPR1 KCNQ3 TPM1 ARHGAP1 CAMSAP2 SEZ6L NUCKS1 PHACTR1 TNS1 KIAA0930 RIMS1 PRPF6 PCLO EPS15L1 NEURL4 PRRT2 CTNNA1 NDUFA13 MFSD6 ATP8A2 GPR162 SNTB2 VAMP3 AMPD2 PRKG2 VPS26B PAK1 HCN3 SBF1 HK1 TANC2 MARK1 DCTN1 MUC12 CAMK2A GRK5 AGAP1 CADM1 ELAVL2 SLMAP UBL3 AMFR SEPTIN7 SCN8A GPM6A ARHGEF6 RALA TPH2 BRSK1 GRIP1 KCNT1 GAREM1 WNK2 MICAL3 GTPBP1 ISCU TMEM151A KCNH7 KCTD16 CNP VPS13B HEPH MAP3K5 KSR2 IQSEC2 H1-3 MPP2 GPHN TMEM185A HECTD4 CAMK2B HECW1 MAPK10 RB1CC1 SAMD14 ACLY MAP3K10 FAM171B VANGL2 RAP1GAP NDEL1 PLPPR2 VSIG10 ATP1A1 RALGAPA1 SV2A CDH10 PRICKLE2 CPNE6 CANX PLEKHA5 SNX27 VDAC1 CAMK2G STMN4 ABLIM3 L1CAM PLXDC2 STX7 GSK3A PITPNM2 CHRM1 DMTN DPYSL5 ARPC5L PPFIA2 SLC6A15 MTMR12 R3HDM2 MAGI2 FRMPD3 DPYSL2 MYO5A ADGRL2 SLC9A1 NCAM1 PIP4P1 USP5 GRIA2 LMO7 ALDOA MAPK1 CADPS ARPP21 EPB41L3 PFKM SYNGAP1 JAKMIP1 SORBS1 ATP5F1A RASGRF2 TMEM94 NTRK3 NCOA7 CACNA1C CCDC136 SLC12A6 TSC2 PCDHGC5 CACNA1A KCNJ6 MACF1 RABGEF1 MARCHF1 PRPSAP2 GABBR2 PITPNM3 STXBP5 ASTN1 RGS7 SLC43A2 ZNRF1 TPR BLTP3B KCNH2 ARHGAP23 CNKSR2 DCLK1 CDKL5 ADGRB2 GATAD2B KCNA6 VPS45 CDH18 SRRM4 GNAS KCNK10 LUC7L3 GRIA4 SCN2A CADM4 OSBPL7 ACTR1B PCDH1 CLTC DLG4 CACNB3 BOK USP24 NSF SLC25A6 DMXL1 MAP1B PRKCE BNIP3 BRSK2 SH2D5 RGS9 ERC2 PIK3R4 JAKMIP3 ATP8A1 LMNA DYNC1LI1 CDH6 KCNB1 EIF4B ABL2 GNAO1 KCNMA1 INA TOGARAM2 LIMCH1 SYT1 NUCLEOLIN DNAJC5 ABI1 SLC6A8 CEP170 CDK18 ATG2B GABBR1 FNDC4 BOD1L1 CLCN2 UBR4 MTOR HSP90B1 AJM1 ARFGEF2 EPS8L2 KIAA1549L DAG1 CRMP1 ANK3 APP EVA1A MYH10 CHIC1 LZTS3 SPTBN1 XPR1 SPRED1 SPTBN2 SGTA SACS KAT7 CACNA1E APBB1 ELFN2 TWF1 MIEF1 PLCB1 CCDC82 ATP2B2 TNIK POLL ARL6IP4 AQP4 MAP2K4 CLASP2 SLC6A17 SUCLA2 RIMS2 KCNAB2 KCNJ3 AAK1 MTMR7 GOLM2 USP6 GPR37L1 SEPTIN5 HRNR PLEC SPTAN1 SLC1A2 MYCBP2 ADD2 WDR7 PRICKLE1 SCN1A CACNB4 TMCC2 KIDINS220 PPM1E PDE11A ARHGAP35 ITSN1 RALBP1 DLGAP1 MTFR1L PRPH TBC1D9 SYT2 CAMKV NPY1R MAP7 EFR3B GABRA1 MBP RFTN2 TRIO PTPRA KIF1B OR5AK2 RAB3A CABLES1 LYN ASAP1 CDS1 PLEKHA6 SPECC1L ARHGAP33 IQSEC1 DGKI KCNQ5 F11R AMOT FNBP1L GRIP2 ATP1A2 PRKAA1 BAG6 ADGRB3 PGM2L1 KIAA1217 DLGAP2 PRKCB SPTBN4 CACNG2 TAMALIN ZSWIM8 SPRED3 RYR2 DIRAS2 HSPB1 KALRN HSPA4L DLGAP4 PGRMC2 GRAMD1B TMPRSS13 SCN3A ANK1 PSD3 HECW2 ANK2 SLC4A3 PKD2 JAKMIP2 RASAL2 SLC23A2 BRAF CARHSP1 CRHR1 PKP4 AFDN SNAP91 SORBS2 HNRNPA2B1 PLPPR3 JPH1 SRC STMN1 MINK1 CHRM2 IQSEC3 HGSNAT TLN2 DLGAP3 KCNJ11 FRMD4A SNN XKR4 EEF1D PNKD ACAP2 SIK3 RHOT1

Column: 41467_2026_76587_MOESM12_ESM.xlsx-Fig4c-Disseminated_G12_phos
Genes (25): HPCAL1 ADGRL3 PDE4B KCNAB2 GRIA3 CACNG2 PRP4K DLGAP3 AJM1 DLG2 HRNR CAMK2A MAGI2 SYNGAP1 EPHB4 CTNNA2 IQSEC2 VPS35 KCNT1 SPTBN2 MAPK10 MAPK1 TNK2 KCNA2 SRRM3

Column: 41467_2026_76587_MOESM12_ESM.xlsx-Fig4e_g12-Gene
Genes (18): GABRA1 GABBR2 GRIA3 GRIA4 GRIA1 GABRB2 GABBR1 GRM2 GRIN2A GRIK2 GABRA2 GRIA2 GRM5 GRIN1 GRM1 GRM7 GABRB3 GRM3

Column: 41467_2026_76587_MOESM12_ESM.xlsx-Fig4f-Gene
Genes (18): KCNA3 CACNG2 KCNC3 CACNB1 HOMER1 CACNA1A NTRK2 SHANK1 CACNG8 CNTN1 KCNA2 KCNAB2 CACNA2D1 CACNA2D3 CNTN2 CACNG3 HOMER2 CACNB3

Column: 41467_2026_76587_MOESM12_ESM.xlsx-Fig7b-kinase
Genes (264): CDK9 RIPK3 RPS6KA5 HIPK1 MAP3K2 NEK3 BRSK1 BMP2K MARK2 MAPK8 MYO3B CSNK2A1 SMG1 CDC7 VRK2 MOK PRKD2 CAMK1D MAPK1 PLK1 MAP3K10 MYLK MAPK15 HIPK4 NEK11 WNK4 NEK2 PAK1 LATS2 PRKCA PIM2 DAPK3 DAPK2 SLK EIF2AK2 NEK5 GRK5 STK16 NEK7 CAMKK1 PIM1 LRRK2 STK26 MAP4K5 HIPK2 CDKL5 SNRK AKT3 MARK4 ACVR1 CIT TRPM7 STK25 VRK1 NEK8 BMPR1A STK3 CDK14 IRAK4 STK17A MASTL PASK ACVR1B MAPKAPK5 MAK PIM3 PRKDC TLK1 CDK17 HASPIN BMPR1B NEK6 MAPK7 CAMK2D PRKCG PHKG2 SRPK2 MOS MYO3A TTK MYLK2 BUB1 OSR1 MST1 CDK5 NIM1K MAP3K19 CLK3 CDK4 ROCK2 GSK3B STK32B HIPK3 CDK8 EEF2K MAPK11 CDK1 STK38L PKN1 MAPK10 MKNK1 NEK9 ACVR2B CAMK4 CDKL1 CDK7 MAP3K20 PRKG1 RPS6KA3 NUAK2 EIF2AK3 CDC42BPB TSSK1B NUAK1 ULK2 GAK MAP2K5 MAPKAPK2 MAP3K5 PINK1 AKT2 WNK1 ERN1 IKBKE PAK6 SIK3 DYRK3 GSK3A TNIK ACVR2A MAPK3 PAK4 GRK7 BRSK2 DYRK1A STK10 CAMK2B TLK2 CDK18 RIPK2 NEK4 RPS6KA2 MAP2K1 SRPK1 CAMKK2 TTBK2 MAP2K2 PRKCD GRK3 STK11 STK33 DCLK1 TRPM6 CHUK PKN3 MAP3K21 DCLK2 CDK3 ATR MAP4K1 MINK1 IRAK1 LATS1 PRKCB CLK1 RPS6KA4 CDK6 BMPR2 STK32C SIK2 RPS6KA6 RAF1 PAK2 CDK16 TP53RK PBK MKNK2 CHEK1 ATM GRK6 IKBKB DAPK1 EIF2AK1 MAP3K6 PLK3 CAMK2A AKT1 PRKD3 TBK1 MARK1 PHKG1 FAM20C CDK19 MYLK3 AAK1 DYRK1B PRKCI BRAF PAK3 CAMK1G PRKACA MAP3K3 SGK1 UHMK1 AURKA WNK3 CSNK2A2 TAOK2 CDK12 GCK CAMK2G TSSK6 TTBK1 HUNK CDC42BPA MAPKAPK3 PRKX MYLK4 MTOR PRKCE MAP3K15 MAP4K4 MARK3 PRKD1 TGFBR2 STK24 CHEK2 MAP3K1 PLK4 CILK1 SGK3 PKN2 GRK2 GRK1 PDK1 CDK10 PRKG2 NLK PRKACB ULK1 CLK4 CDK13 MAP3K11 TSSK2 GRK4 DSTYK MELK CLK2 PLK2 CDK2 SBK1 DYRK4 RIPK1 SRPK3 EIF2AK4 DYRK2 RIPK4 TGFBR1 PAK5 ROCK1 BCKDK MAP3K9 MAPK9 NEK1

Column: 41467_2026_76587_MOESM12_ESM.xlsx-Supp_Fig3c-Gene
Genes (109): COPG2 MARCKS PFN2 MAN2A1 VPS13C TMEM192 STOM CDS1 LYRM4 FER KIDINS220 PURB PON2 AHNAK GTF2I MON2 STUB1 GP1BB PGRMC1 TNIK SPTBN1 GSTM3 MAP4 PRKCD PELO SELENON POFUT1 RPS3 C4A TMX1 RAB1A CAMK2D DAAM2 TMOD1 SYK CCR5 DLST MPO DGKH SF3A3 TMX2 CETN2 GSK3A TIMM10 GPR37L1 ZC3HAV1 PRKAA1 FMNL1 TGOLN2 DDX24 S100B ANXA6 CFAP418 PGRMC2 PPFIA1 PLEC COG4 FARSA SRRM1 CYBC1 SLC66A2 IDH2 DEFB103A MPHOSPH9 LYZ COASY SLC20A2 POGLUT3 RPN1 UCHL1 PTK2 DOCK2 C4B DNAJA2 LYN NDRG2 SNN CCNY EIF4G1 FAM120A EIF3CL PRDX3 PPP1R13L JCHAIN ARHGEF2 RPS8 TRIM2 PTDSS2 GPRC5C NLRP12 RPS6KA3 CKB EIF2AK2 ALDOA MAPK3 GABARAPL2 CD14 GNAI2 NDRG3 TSR1 KPLCE SEC61B PTGR2 TASOR RPS6KA5 S100A16 SRC PRKRA EXOC4

Column: 41467_2026_76587_MOESM12_ESM.xlsx-supp_fig8c-pathway
Genes (16): MAP2K7 RET CDKL5 CDC7 MAP2K4 JAK2 RPS6KA3 GRK5 CDK6 CAMK2B GRK6 MAP2K1 CSNK2A1 CDK2 CDK1 MAPK11
